Paper: PMC10895265
Source: Rummagene, which extracts columns of genes from supplementary tables. Genes are given as human symbols even where the study used another organism, and not in the table's order.

Column: pnas.2319364121.sapp.pdf-1-Genes
Genes (11): ASXL1 CBL DNMT3A JAK2 PPM1D RAD21 SETDB1 SF3B1 STAG2 TET2 TP53

Column: pnas.2319364121.sapp.pdf-2-TET2
Genes (12): ASXL1 CBL DNMT3A GNAS NRAS PPM1D SETD2 SF3B1 SH2B3 STAG2 STAT3 TET2

Column: pnas.2319364121.sapp.pdf-3-DNMT3A
Genes (17): ASXL1 BCOR CBL CREBBP CUX1 DNMT3A GNAS IDH2 JAK2 NF1 PPM1D SF3B1 SH2B3 SRSF2 STAG2 TET2 TP53

Column: pnas.2319364121.sapp.pdf-4-TET2
Genes (11): ASXL1 DNMT3A GNAS GNB1 PPM1D RAD21 RUNX1 SETD2 SF3B1 TET2 U2AF1

Column: pnas.2319364121.sapp.pdf-5-DNMT3A
Genes (14): ASXL1 CBL DNMT3A GATA2 NRAS PPM1D RAD21 SF3B1 SH2B3 SMC3 STAT3 TET2 TP53 ZRSR2
